Paper: PMC3866998
Source: Rummagene, which extracts columns of genes from supplementary tables. Genes are given as human symbols even where the study used another organism, and not in the table's order.

Column: v1.xml-Table_2-Gene_Symbol
Genes (12): CLEC4A, EPSTI1, GJB6, IFIT2, IFIT3, KIF2C, LCP2, NDC80, PPP4R2, PRKAA1, UBXN2B, USP10
